Paper: PMC12541100
Source: Rummagene, which extracts columns of genes from supplementary tables. Genes are given as human symbols even where the study used another organism, and not in the table's order.

Column: 41413_2025_Article_472.nxml-Table_1-Gene_symbol
Genes (18): ATF3, BDKRB1, BDNF, CALCRL, COMT, GAP43, GFAP, IL17A, IL6, NGF, NPY, NTN1, RAMP1, TAC1, TMEM100, TNF, TRPV1, TRPV4
